Gene lists read by software from the paper's tables and supplementary files (Rummagene). Names were converted to human gene symbols, whatever the organism studied; row order is not kept.

Genes (8): TNFSF11, MMP3, ACAN, GAPDH, IL6, ADAMTS5, MMP13, VEGFA
Column: ijms-17-02065.nxml--Gene_in_Humans
Caption: relative gene expression by using SYBR green supermix (Bio-Rad Laboratories) and gene specific primers (**Table 2**)  Primer sequences used for real-time PCRVEGFADAMTS-5IL-1βIL-6RANKLHIF-1αACANMMP-1MMP-13TNF-αMMP-3COL2a1GAPDH

Paper: PMC5187865
